Gene lists read by software from the paper's tables and supplementary files (Rummagene). Names were converted to human gene symbols, whatever the organism studied; row order is not kept.

Genes (13): ACOT1 CYP3A43 DMBT1 FLI1 GHR GSDMD LCE3C MRGPRG MS4A1 SMCO2 SPATA45 TPTE2 UGT2B28
Column: supp_msu405_TableS2.xls-tajimaD_percentile_norm_by_pop-Unnamed_3; msu405.nxml--Gene
Caption: Supplementary Data

Paper: PMC4379406
